Paper: PMC12468109
Gene lists read by software from the paper's tables and supplementary files (Rummagene). Names were converted to human gene symbols, whatever the organism studied; row order is not kept.

Column: cimb-47-00763.nxml-Table_2-Unnamed_0
Genes (5): A1BG, SOX7, EGFR, GPC5, CEP131

Column: cimb-47-00763.nxml-Table_4-Gene
Genes (9): PLIN2, FOXO3, SERPINE1, NQO1, ERBB3, IGFBP3, CDH2, FN1, ALDOA

Column: cimb-47-00763.nxml-Table_6-Gene
Genes (5): HSPA5, GSTP1, CDH11, FGF10, HMGB1
